Paper: PMC8214497
Source: Rummagene, which extracts columns of genes from supplementary tables. Genes are given as human symbols even where the study used another organism, and not in the table's order.

Column: PM2021-5488591.nxml--Protein
Caption: altered in the lungs of several pulmonary diseases, as outlined in Section 3 and **Table 1**  S100 proteins involved in pulmonary diseasesS100A1S100A2S100A3S100A4S100A5S100A6S100A7S100A8S100A9S100A10S100A11S100A12S100A13S100A14/S100A11PS100A15S100A16S100BS100GS100PS100Z
Genes (18): S100A1, S100A10, S100A11, S100A12, S100A13, S100A16, S100A2, S100A3, S100A4, S100A5, S100A6, S100A7, S100A8, S100A9, S100B, S100G, S100P, S100Z
